Gene lists read by software from the paper's tables and supplementary files (Rummagene). Names were converted to human gene symbols, whatever the organism studied; row order is not kept.

Genes (11): ATG7, MOCS3, NAE1, SAE1, UBA1, UBA2, UBA3, UBA5, UBA6, UBA7, URM1
Column: PLD3-4-e00266-s012.xls-E1-Unnamed_1
Caption: The accession numbers of proteins used for phylogenetic analysis are listed in Data**S1**  Data S1  Click here for additional data file

Paper: PMC7522501
